Gene lists read by software from the paper's tables and supplementary files (Rummagene). Names were converted to human gene symbols, whatever the organism studied; row order is not kept.

Genes (12): XDH, MKI67, EGR2, ZFP36, OTUD1, EGR1, FOSB, BUB1B, HP, SOCS3, CEP55, FOS
Column: Table1.docx-0-Gene_id; Table1.docx-0-GeneName

Genes (8): LDLRAD2, MMP27, CFAP107, SNAI3, RGS9BP, WDR62, SMCO1, HHIP
Column: Table1.docx-1-Gene_id; Table1.docx-1-GeneName

Paper: PMC12756426
